Source: Rummagene, which extracts columns of genes from supplementary tables. Genes are given as human symbols even where the study used another organism, and not in the table's order.

Genes (37): RHD, FDFT1, RSRC2, FAHD1, LRRC37A, XRCC6, PRSS53, PLEKHM1, ZNF668, BST1, MAPK8IP1, CENPV, MEI1, RNF40, TMEM163, TTC19, NCOR1, KLHL7, BCKDK, DGKQ, NUP42, CCAR2, TEF, LRRC37A2, IDUA, BIN3, HSD3B7, PATL2, ARL17B, ACBD4, ARSA, SLC49A3, KRI1, ADORA2B, VKORC1, C8orf58, DCAKD
Column: 41531_2024_698_MOESM1_ESM.pdf-0-Genes

Paper: PMC11078960
